Gene lists read by software from the paper's tables and supplementary files (Rummagene). Names were converted to human gene symbols, whatever the organism studied; row order is not kept.

Genes (25): CFTR ERBB4 XPOT HTT SLC7A2 SCN5A SLC4A1 IL6 ABCA1 KCNJ1 ATP7A PLA2G1B SLCO1C1 SGK1 SLC7A3 SLC6A4 SLC15A2 LRP1 SLC5A3 SLCO1A2 KCNJ5 SLC39A8 CP SLC1A7 SLC17A8
Column: fnins-09-00082.nxml--Gene_ID
Caption: activation z-score of −1.81 (non-significant). The top 25 regulated up/down genes between GD90 and GD1**6**  Top 25 changed genes annotated to Transport of Molecule based on fold change (both up/down-regulated genes)KCNJ5KCNJ1SLCO1C1CFTRCPIL6SLC1A7SGK1ABCA1PLA2G1BSLC6A4SLC15A2SCN5ALRP1SLC17A8SLC5A3ATP7ASLC39A8XPOTSLC4A1SLCO1A2HTTERBB4SLC7A3SLC7A2

Paper: PMC4357249
